Paper: PMC12386407
Gene lists read by software from the paper's tables and supplementary files (Rummagene). Names were converted to human gene symbols, whatever the organism studied; row order is not kept.

Column: ijms-26-07885.nxml-Table_1-Gene_Protein
Genes (8): CD274, CD40, CD80, CSF1, IL10, IL12B, IL6, NAMPT
